Paper: PMC12039425
Gene lists read by software from the paper's tables and supplementary files (Rummagene). Names were converted to human gene symbols, whatever the organism studied; row order is not kept.

Column: IRNF_47_2488139.nxml-Table_1-Ion_Channels
Genes (7): KCNN4 TRPC6 TRPM2 TRPM6 TRPM7 TRPV1 TRPV4
